Paper: PMC4873980
Source: Rummagene, which extracts columns of genes from supplementary tables. Genes are given as human symbols even where the study used another organism, and not in the table's order.

Column: ncomms11638.nxml--Name
Caption: acids, type of alteration and equivalent residues in the human protein is reported in **Table 2**  Xenopus Cdc45 mutants tested in the DNA replication assayMCM1MCM2MCM3GINS1GINS2BasicHelix6R407A
Genes (5): GINS1, GINS2, MCM2, MCM3, SRF
